Paper: PMC10563446
Source: Rummagene, which extracts columns of genes from supplementary tables. Genes are given as human symbols even where the study used another organism, and not in the table's order.

Column: v1.xml-Table_2-METTL_Family_member
Genes (11): METTL6, TMT1A, METTL5, METTL4, EEF1AKMT3, TMT1B, METTL9, METTL2B, METTL22, METTL1, METTL8
